Paper: PMC4850677
Source: Rummagene, which extracts columns of genes from supplementary tables. Genes are given as human symbols even where the study used another organism, and not in the table's order.

Column: 13104_2016_2038_MOESM1_ESM.xlsx-Genes_regulated_in_ICM_and_TE-Upregulated_in_both
Genes (8): ETNPPL, CYP3A5, TRIM63, DNAJC15, ENAM, CSN3, HOMEZ, PYGO1

Column: 13104_2016_2038_MOESM1_ESM.xlsx-Genes_regulated_in_ICM_and_TE-Downregulated_in_both
Genes (31): MYH1, P4HA3, MYC, ASCL2, SYNE2, RAB39B, PAQR7, MYO7A, EPHA3, MUC1, GDF11, SORT1, CTSZ, NIPAL3, ATP8A1, ODF4, ARHGEF6, IGIP, CYP3A4, HPGDS, NUCB2, ALDH1L2, CERS3, SLC13A4, TMCO2, MX1, ZNF341, GFPT1, NPY1R, VAV3, SLCO2A1

Column: 13104_2016_2038_MOESM1_ESM.xlsx-Genes_regulated_in_ICM_and_TE-Up_in_ICM_down_in_TE
Genes (11): ANKRD1, SMAD9, NANP, FOSB, PODN, AFAP1L1, ARHGDIB, PPARA, PIPOX, HSPB8, EPHX4

Column: 13104_2016_2038_MOESM1_ESM.xlsx-Genes_regulated_in_ICM_and_TE-Down_in_ICM_up_in_TE
Genes (8): HTR3E, AADACL3, SNRPA1, PRKCH, PCDHB5, ITGB6, NBEA, NPSR1

Column: 13104_2016_2038_MOESM3_ESM.xls-TF_-_ICM-2000-2015_QIAGEN_All_rights_reserved
Genes (158): SRSF2, HDAC3, PITX2, FOSB, SMAD4, MECP2, PCBD1, CAVIN1, MAZ, NFKBIA, KMT2A, NOTCH1, ETS1, ELK4, SP1, HNF4A, STAT5B, FOXO6, ID2, CUX1, ATF1, IRF2, SIRT1, TONSL, MEF2C, CEBPD, HSF2, KLF2, HMGA1, STAT3, GATA6, GATA4, SP7, TBX1, HOXC8, AFF4, CREB3, TFCP2, STAT1, RBM39, TWIST2, GTF2I, GATA3, TBX5, WWC1, YY1, SNAI1, HOXB4, SOX4, GTF2IRD1, WT1, CNBP, LEF1, NKX3-1, NFKB2, ZBTB32, HTT, MRTFA, NRL, ID1, HUWE1, TAF7L, USF2, NKX2-1, SRF, YBX3, SMAD2, ZBTB16, TFAP4, MLXIPL, CEBPA, IRF8, HEXIM1, MED4, CBFB, ZBTB17, CIITA, STAT5A, ZNF350, NFATC2, CEBPB, PDX1, CRX, CREM, MTPN, MTF1, NAT8, PURB, HNF1A, RFX1, PPARGC1A, ETV4, SOX11, RUNX3, IKZF1, EP300, EN1, SMARCA4, APBB1, FBXW7, ZNF326, KLF3, EGR1, CREB1, JUN, NFIB, CTNNB1, ERG, KLF11, SP6, PURA, ZNF217, IRF4, FOXM1, KLF6, ATF2, EZH2, STAT6, SMAD7, RBM14, HSF1, SNCAIP, MBD2, SMAD3, YBX1, MAF, ELK1, ZNF287, IRF3, HLX, CREBBP, RUNX2, NFE2L2, STAT2, REL, IRF6, SP3, DACH1, PTTG1, VDR, RELA, IRF9, FOS, MSX2, IRF1, PIAS4, FOXJ2, PRDM2, JUNB, STAT4, JMY, ZBTB14, TEAD3, OTX2, FOXO3, MED26, NFKB1, MSC

Column: 13104_2016_2038_MOESM3_ESM.xls-TF_-_TE-2000-2015_QIAGEN_All_rights_reserved
Genes (224): SMAD6, CHUK, ING2, FOS, CEBPB, CNBP, CREB1, PDX1, MRE11, SP100, ELF1, CDK8, BCL6, TCF7, HOXB13, GATA3, NFATC2, POU4F3, GATA2, EP300, MLLT3, MAP2K1, TEF, PRDM2, ING4, NOTCH1, MYB, EFNB1, CYP27B1, RBM14, STAT6, RELB, MEF2C, TCF4, RPA2, TBPL1, NR3C1, KLF2, REL, HEY2, MTPN, STAG1, SRF, NFKB1, RPS20, ZBTB7A, CTNNB1, HOXA7, PKN1, ERG, TXK, TWIST1, CTBP1, PRDM8, NR1H4, ATF6, IRX5, EXOSC10, SOX4, FOXP3, CREBBP, HTATIP2, HMGA1, ZFP36, STAT1, CDK2, BORCS8-MEF2B, TLE1, TAX1BP3, GATA4, URI1, ID3, SATB1, HNRNPD, SMARCA4, RBPJ, RCAN1, FOXO3, TP53, CDC45, ETS1, NR1I2, MEF2D, THOC1, DDB2, ID2, HHEX, DBP, ELL, EGR2, ZNF217, POU2F1, BCAS3, ETV3, CYLD, CSHL1, HNF1B, NFKBIB, MEIS1, FOXH1, CREM, TBX21, SOX9, GLIS2, KLF6, IRF3, TEAD4, NEUROG1, HOXA10, SYK, IPMK, RORC, UBE2V1, PCGF2, NKX3-1, HOXA9, NAB2, RPS3, GTF2I, PRMT1, HDAC3, SIN3B, POU2F2, BPTF, RPL21, HNF1A, NCOR2, CSF1R, NFKBIA, ZBTB14, EPAS1, HIF1A, FLI1, CDK9, NME2, YY2, NR1I3, IRF4, NFATC3, YWHAB, SOX2, TLE4, RPRD1B, EGR1, ZBTB16, CKAP4, RARG, SIN3A, ELAVL1, TDG, HOXB4, SMAD1, CEBPA, SMAD3, ESR2, OTX2, MBD1, MECP2, IRF8, HNRNPA2B1, RPL15, ZBTB20, YAP1, HDAC2, KCNIP3, PRKCB, POLR2A, JUN, ITGAV, PRDM1, RING1, HLX, SSBP2, SMARCE1, NCOA6, BACH2, WASHC1, TAF4B, TFAP2C, CCND1, CAVIN1, E2F1, RELA, NCOA5, EZH2, RUNX3, HIVEP2, ACTL6A, CDKN1A, TOP2A, FOSL1, HNRNPU, FOXO6, HMGB1, STAT5A, WWTR1, AHR, PTF1A, AKIRIN2, PURB, HDAC1, KIDINS220, MYH9, ESR1, VAV1, HAND1, SIRT1, HDAC5, ETS2, FOXA1, STAT5B, NFATC1, DDX5, HLF, VDR, ZBTB7B, STAT3, MED26, RXRA, JUP, RFX3, TBP, DNMT3A, EEF1A1
